Paper: PMC12214853
Gene lists read by software from the paper's tables and supplementary files (Rummagene). Names were converted to human gene symbols, whatever the organism studied; row order is not kept.

Column: 41467_2025_60755_MOESM4_ESM.xlsx-Figure_4A-Assay
Genes (139): NRTN TNFSF12 FGF23 IDUA IL36R IL27 IL15RA HAVCR1 DCN CXCL5 PRSS27 CD274 PGF CX3CL1 LPL STAMBP BMP6 TNF SLAMF7 IKBKG CEACAM8 CD40 CTRC DNER CD6 MMP1 CXCL11 AMBP CCL2 CASP8 TNFSF11 PDCD1LG2 GLO1 IL20RA CTSL THPO HAO1 GDF2 ANGPT1 TGM2 LIFR IL17D CXCL8 TNFRSF10B IL6 OLR1 TNFRSF9 CCL20 CD8A IL18R1 VSIG2 GDNF MERTK HGF CCL25 SOD2 CD5 PTX3 MMP10 ADAMTS13 CXCL6 SERPINA12 CA5A XCL1 PRELP MMP12 FGF5 FABP2 CXCL1 CCL23 IL24 TNFSF14 CD40LG MMP7 TF IL4 SPON2 SIRT2 NPPB TNFRSF10A IL17A IL17C CXCL9 IL10RB TNFRSF11B SLAMF1 PRSS8 REN CCL19 STK4 SORT1 ACE2 CST5 AGRP KITLG PAPPA TNFRSF13B VEGFD ADM SULT1A1 TNFSF10 CCL3 TEK CCL28 MARCO OSM IL18 CD84 ARTN AXIN1 CDCP1 CD244 LEP IL12B CD4 CCL17 BOC IL10 VEGFA FGF19 SELPLG SRC IL10RA FGF21 PARP1 THBS2 CCL11 IL7 ITGB1BP2 DECR1 S100A12 HBEGF CCL4 IL4R IL16 CCL7 ADA TNFRSF11A CXCL10

Column: 41467_2025_60755_MOESM4_ESM.xlsx-Figure_4C-Assay
Genes (5): IL17A NTF3 FABP2 SIRT2 LEP
